Paper: PMC11343149
Gene lists read by software from the paper's tables and supplementary files (Rummagene). Names were converted to human gene symbols, whatever the organism studied; row order is not kept.

Column: nihpp-2024.08.12.607571v1.nxml-Table_2-Unnamed_2
Genes (5): AXIN1, DDX3X, FANCA, MLH1, POLE
